Gene lists read by software from the paper's tables and supplementary files (Rummagene). Names were converted to human gene symbols, whatever the organism studied; row order is not kept.

Genes (11): IL17A, IL5, IL15, IL4, IL13, IL6, CXCL10, IL6R, FGF2, IL7, IL2
Column: mmc1.docx-4-Cytokine
Caption: Supplementary Tables 1–6

Paper: PMC5805841
